Gene lists read by software from the paper's tables and supplementary files (Rummagene). Names were converted to human gene symbols, whatever the organism studied; row order is not kept.

Genes (5): JUN, FHL2, FOS, NKX2-5, ATF3
Column: 11658_2018_120_MOESM11_ESM.xlsx-Sheet1-Unnamed_3
Caption: We also identified 7 interacting gene pairs among these 28 overlapping genes (Additional file **11**)  Table S11. Interacting Gene Pairs of Consistent Overlapping DEGs. (XLSX 9 kb)

Genes (369): TRIM26, MYO15B, RHO, CD19, NPY1R, CELA2B, C1QA, NFE2, GAA, NDOR1, CYRIA, CTRL, CR2, ABCG1, BHLHE40, KCNJ8, CYSLTR1, MAP3K3, IER3, CHL1, IL9R, NOL4, MUC8, SLC20A1, USP36, PPP6R1, ZNF639, SFTPC, BGN, LYRM9, CLSTN3, NEFM, FAM117A, SLC12A8, ATF3, SKIC2, MSH4, RAC2, TRPM1, XDH, SPOCK2, RNASET2, PRM2, MNMIP1, CIC, SUPT3H, PXDC1, HEXA, FBP1, FADD, IL16, SOCS3, SYNPO, LIF, RIPOR2, ASCL3, CTSB, JUNB, ZNF274, FADS3, MAPK8IP1, EGR3, CD83, ACAN, NBPF26, SMYD3, MMS19, GLS, CD53, AZIN1, ACTA2, ADGRG2, NNAT, LHFPL2, FHL2, CYBA, ARHGAP25, FBXL6, SLC2A3, COL16A1, CHST15, ADCY8, ALK, KIF25, SULT4A1, BASP1, CPE, DDIT4, RGS16, NR1H3, BNC2, ITGAM, LAPTM5, CABIN1, F2, TNFRSF13B, PRKCB, PI4KA, MAP3K11, SH3TC1, SYNE1, ITGA9, ZNF331, NDST2, GRIN2C, SKAP1, CD72, SEMA5A, PSTPIP1, GADD45B, PRKG2, SLC5A2, LILRA6, SMAD7, BLK, CHST11, ADAMDEC1, TMEM131L, BHMT, LCP1, TREML2, PTPN6, FGF1, ZRSR2, H4C5, TIMP3, KRT81, TMEM176B, MMP23B, PMEPA1, CLCF1, INSL5, AKAP13, KAZALD1, HMX1, CETP, SH2B2, C4BPA, CTC1, TNFSF12-TNFSF13, TNFRSF1A, SERPINF2, PAX5, KPLCE, ETS1, CD28, EVL, MSR1, PCDHB11, GRIN2D, EGR1, GANAB, PTPRN, ANGPTL4, ITGB2, ZNF76, SDF4, H2BC11, F5, HOXC8, FOSB, SAP25, THBS3, MMP13, PCDHGA1, LPL, TENT5A, GPR143, ADCYAP1R1, ELF1, NIPAL2, DENND1C, IL17RA, LIPA, PLPP1, FCMR, CDA, CALCOCO1, BTK, FAM193B, CCDC106, GNAI2, CTSA, CD4, RASGRF1, SEMA3C, KCNK12, CYP1B1, CLCN7, SERPINE1, PSG2, JUN, MYO1F, LTB, LOC102724250, FOXC1, FSTL3, CD48, NFKBIE, KLF6, C1QTNF1, NRDE2, TRIO, TGM2, KIF3B, SEMA4C, PTCH2, CLEC4M, SLCO2B1, SERPINB7, INSR, STAG3, BCL9, CIDEC, TRPV2, PLCB2, HPR, NPHP4, TBC1D5, CHIT1, FCRL2, ATP13A1, FAT1, FTL, NCKAP1L, TNS3, KCNV1, CUBN, ST3GAL1, TCL1A, TSGA10, CACNA1I, SERPINA3, NOD1, MOGS, MS4A1, MTERF4, SLIT2, SDS, TCF7, IL2, GPX7, ARFGAP1, WHR1, ACSM2B, ITGA5, TBXAS1, PTOV1, RIN3, ITGAL, IGHMBP2, LAIR1, HDLBP, TUT4, UBASH3A, SNRNP70, CCL19, FGF14, LBH, CYBB, TIPARP, CD6, SYTL2, CYLC2, SP140, DRC11, CEACAM21, HOXC6, SLC2A14, NDFIP1, FLNA, SP140L, CLDN9, SLC7A7, TENM3, ZFP36, SLC38A10, NRIP2, TNFSF11, CD37, USP5, CD209, CCDC30, FOXD4L1, S1PR2, GRN, ENC1, LY86, TPP1, CCR7, MAGEA4, GALNT2, INHBB, MAN2B1, CHD3, WAS, EGR2, MS4A5, PVRIG, FOXO1, ZNF536, CLPS, SYT11, SIRPA, COL4A4, HOXC5, FOS, MRTFA, WSCD2, STMN4, ALDH3B1, GFPT2, PIP5K1C, HLA-DRB4, ENPP2, PRG2, GPR18, FAAP100, INPP5D, TLL2, DLC1, SGSM2, BANK1, MMP7, EFNB2, FOXC2, IRF8, RHOB, CLUL1, CCDC102B, TIMP1, ADAM19, PLCG2, HPSE2, CNN2, FARP2, GNA14, ZNF440, LZTR1, PASK, ACKR3, GPR31, KLHL3, KIF21B, H4C1, CD3E, FIG4, PLEKHF1, SLC29A3, APOE, SPP1, LY9, DAPK1, DPEP2, SH2B3, TGFBI, UNC5C, CSPP1, CD79B, OXTR, SLC12A3, CR1, MYDGF, C7, CCND1, IL10RA, APOC1, EDDM3A, RUNX3
Column: 11658_2018_120_MOESM6_ESM.xlsx-Sheet1-Table_6_Up_Regulated_DEGs_of_GSE2280_Associated_Study
Caption: Among those genes, we identified 723 down-regulated genes (Additional file 3: Table S2) and **6**  Table S6. Upregulated DEGs of GSE2280 Associated Study. (XLSX 39 kb)

Genes (86): CSTB, CD53, CYSLTR1, RAPGEFL1, FOXO1, C7, TMEM131L, TCL1A, PTPN6, SKAP1, PSTPIP1, CCR7, CD72, DSC3, PRKCB, LTB, STAG3, ANXA1, BTK, ENPP2, CD19, IRF8, CLEC4M, ADH7, TCF7, ARHGAP25, PVRIG, SH2B2, CIC, IGFBP2, CD79B, CD48, MPZL2, AOPEP, IL10RA, ADAM19, MS4A1, ADGRG2, CEACAM21, FAM117A, YES1, ITGAL, F12, FCRL2, ECM1, CR2, KCNK1, AKR1B10, CD28, EPCAM, EVL, EMP2, FCMR, INPP5D, CD83, TGM1, CD6, LBH, CCL19, RAC2, VSNL1, PTK6, SLC25A10, HRAS, KLHL3, FGFBP1, BANK1, SERPINB2, RIPOR2, PLCG2, LY9, NOD1, DENND1C, UBASH3A, SP140, TNNI1, GPR18, PHLDA2, PAK6, CETP, CD3E, CACNA1I, IL16, TRIM29, MRPL42, CD37
Column: 11658_2018_120_MOESM8_ESM.xlsx-Sheet1-Table_8_Opposite_Overlapping_DEGs
Caption: 5 primary tumors of OSCC with lymph node metastasis was compared to that of **8**  Table S8. Opposite Overlapping DEGs. (XLSX 13 kb)

Genes (1377): SCNN1A, FOLH1, KIF21A, LIX1L, GUCA1B, INAVA, ANXA1, AIFM3, ME1, SLC31A1, RAB38, BCL2L2, EIF1AY, THBS4, RASGRP1, NKX2-5, LILRA4, CLMN, KCTD1, PERP, SLC15A2, HLA-DPA1, RNPC3, SH3BP4, SAA1, KRT14, KLF2, S100A2, TTC13, ACSM5, TOX, DSP, KRT1, SDC4, SEMA3C, ATP2C2, VLDLR, CHI3L2, B3GNT9, TBCC, SSTR2, RBM39, PYGL, BTLA, ZNF703, NID2, COL1A2, SLC22A17, WFDC5, TSPAN7, SPRR2D, HILPDA, B3GALT2, BCL3, RAPGEF6, MAP2K4, NANP, NOP53, AOPEP, CPXM1, COL11A2, SLC26A8, KLHL6, SIX4, TNNI1, S100A16, H2AC20, RUBCNL, SBSN, THBS2, SS18L2, SNX33, GFPT2, SLC60A2, C19orf33, PRKCQ, CNOT7, MED26, DNAH1, IRF8, SAR1A, SHISAL2A, ARHGAP15, BCL7A, TNNT1, ZNF439, PF4, ITPKC, KREMEN1, ITGA4, PSORS1C1, SRGAP1, DENND1C, CACNA1I, GPC1, NUP43, ALDH3B2, LRRC32, PDZD7, SOX4, CD19, DSC3, FAM221B, S100A14, P2RY14, JUN, SMDT1, FAM78A, UCP2, OR6K3, RILPL1, SORCS2, KAT6B, SPINT1, IL1A, GREM1, BACH2, TGFB3, SORT1, DEFB1, MACROD1, IL23A, COPZ2, OAS1, FST, PTGFRN, P2RY8, GRAP, ADAMTS4, MAL2, PIDD1, AGMAT, METTL21A, GPR160, AMACR, RNF38, COL5A1, PDE6G, ING3, AGRN, H2AC21, ARHGAP9, PROK1, CLASP2, TGM1, TMEM117, ITGA2, ZFP14, KRT2, HOXB2, TNF, RGS12, SPARCL1, SAMSN1, TGIF1, PTK6, RNF166, MEST, COL16A1, PLCG2, IL7R, ALS2CL, FCRL2, BICD2, TEKT1, COL5A3, TGM5, CTSB, FOS, FAT2, TLR3, UBA3, MMP13, KLRB1, LY6D, ESRP1, PTPN21, EMP1, STC1, CD226, ACY3, S100A10, ITGB5, KLK8, EDARADD, LCP2, EYA4, SP140, EIF2AK2, PLAU, CD1E, UBASH3A, TMEM54, KATNIP, LRRC59, ARHGEF6, FHL2, GRIN3A, S100A11, HBQ1, RAB31, GSTM2, BPGM, LAMP3, CD48, GIMAP7, RAB7B, RALA, LYL1, XG, ULBP1, EPCAM, ADGRB3, P2RY6, EGFR, CD244, PRKCB, SUPT20H, APCDD1, RAMP2, CDKN1B, C7, IL10RA, DNAJC6, CTAGE4, KIAA0825, F3, LAD1, DEDD, SFTPD, FOXC1, IGFL2, ALPK2, TSLIG3B, NCOA3, MAP3K14, TIPE2, SPSB1, ILDR1, PIK3IP1, REXO1, SIRPG, FYN, DNASE1L3, ZNF30, TMEM167B, LDHB, CXCR5, AHCYL2, HSD17B11, LTA, WDR82, SFN, CCR7, ADH1B, CCDC50, PC, TAF8, ELOVL4, B4GAT1, HSPA12B, MSC, CORO1A, ITFG2, TRIM29, GNG2, IL2RG, MPZL2, MT1F, PTPN22, LOX, SULT2B1, DMBX1, CYSLTR1, FCHO2, CNN1, RASSF5, ADAM19, SNX29, F2RL3, ORAI2, IYD, PSD, COXFA4L3, CYB561A3, ZNF595, CYLD, MOCS1, LY6G6C, EFCAB11, ZNF599, CBX7, ZBTB37, SKAP1, FGFBP1, PSIP1, ARHGAP25, ERBB2, NCF1, ADGRG2, MTHFR, CHRNB2, SERPINB4, GIMAP5, DENND6A, CLEC4F, CDKN2B, KLRG1, FOXP1, LIMD1, MLXIPL, LGALS7, LIMK2, GABRB1, RBFOX2, RNF44, ECE2, DCLRE1C, TRIM52, GPX8, HS1BP3, SPRR1A, FLT3LG, LGR4, NOX4, TMEM163, ITGA3, TDO2, CRABP2, PVRIG, FUCA1, PTK7, SLC10A5, HRAS, NTM, GABRE, LIF, PKP3, SPARC, ADRB3, MSRB1, NAP1L3, VTN, PBXIP1, SUN5, MSR1, ADARB1, ARG1, ARHGAP45, TEC, S100A12, FAP, ST18, TP63, TPD52L1, SPTSSA, TRIM17, EPS8L1, NQO1, CLEC10A, MOB3A, FNBP1, GP1BA, CDH1, DFFB, PPL, ZNF700, LY6K, LIN54, ATF3, ACKR1, IL12RB1, GIMAP1, CD1C, PLPP2, PLBD1, MT1E, HEPH, AMY2A, TMEM71, DYRK2, VNN2, PRG2, STK4, FANCF, FXYD6, DOCK11, ZNF208, LIME1, LDLR, JAML, CRYM, EFNA1, LTB, SNCA, TCF21, CATSPERB, NOSTRIN, SLC25A10, CSPG4, SLAMF1, FXYD3, PSD3, TRPV3, ZNF175, CLIC2, ENAH, NIN, ZHX3, SON, TACSTD2, PLK2, PRDM5, VAMP2, AP4E1, SLC25A38, NOS1AP, BTNL3, APOBEC3A, ZNF493, ARHGAP32, ITPR1, POU3F3, FRZB, INSR, SP3, PRKRIP1, RPL10A, NPR1, NIBAN2, AGTRAP, PTPRCAP, TLR10, ERICH6, KRT9, RGL4, CLEC4M, ABRA, CLCA2, ARHGEF16, CORO1C, ERN1, WDTC1, CAPNS2, MAGEL2, BCLAF3, PHLDA2, HSBP1, ASAP3, ABCG8, IRF4, RASA2, CCL13, PPP4R1, IL32, TMEM131L, PTGER4, TMEM98, CLCNKB, DTNB, CACNA2D3, MN1, PRXL2A, ICAM2, A2ML1, NLRX1, INTS6L, CYTH4, NKTR, ZNF304, HLA-DQA1, PRR5-ARHGAP8, SLC30A1, NHS, PI3, FCRL1, TCEAL9, NR5A1, SIX5, NLRP4, LGALS2, IL2RB, LAT2, ADGRG4, NRGN, DEF6, CD3E, SLURP1, COL6A3, TRAT1, C1orf198, GAREM1, DQX1, TSPAN6, TERB2, ST6GALNAC2, KRT40, PDE6H, DTD2, NAAA, NFIL3, CD6, CIMAP1A, PTPN7, ATM, CAPN6, KDR, RUNDC3B, ANKRD22, GSTT1, ADAM30, H2BC21, PAQR8, GJC1, DSG3, AVPI1, KRT23, S100P, EIF3G, CARD11, MELTF, RGS13, OR2G3, ANKRD55, CD7, CKAP4, SOX15, STAT4, CSK, TMIGD2, SPINK2, GJB6, TGFA, HLA-E, BSPRY, AGAP2, SRPX2, HBB, CD79A, FANCD2, BLNK, ZNF503, NT5M, TFDP3, IL3RA, ARGLU1, ZCCHC7, FAM117A, BMP2, SRSF5, CCL19, UGCG, ACAP1, SACM1L, CRX, CCND1, PRSS41, ECM1, ANXA2, PDXP, ZNF830, AIP, APOL1, RPAP2, ZKSCAN1, SLITRK2, KRT17, DDX3Y, SPRR1B, CAMK2N2, PPP2R5C, ZSCAN18, GIMAP2, MPPED1, ORMDL3, IL17RD, FDXR, MRPS17, FAM131A, TM4SF1, CLEC2D, PLCL2, COL6A2, SYK, LGALSL, PCDHB14, CDC42BPB, PIWIL1, DZIP3, GGN, GALNT18, CD83, PLD1, BEND5, CETP, RGS5, KRTDAP, LCE3E, PKM, ZNF302, FAM13C, LAT, B3GNT5, CTSV, MFAP2, ADH1C, ATP1B1, PLXNA2, KLHL3, FAM3B, ULBP3, CAV2, GTF2IRD1, PAK6, CP, STK33, P2RY10, CADM3, HOMER3, OXNAD1, CNGA3, SLC49A4, TRAF5, KRTAP6-3, CRISPLD2, SERPINE1, VSIG1, HCAR2, EPM2AIP1, EPB41L4B, KIRREL2, CST6, DUSP1, FAT1, SMIM3, LY9, POSTN, EBF1, NMB, NSL1, KLHL11, CCNG2, ANXA6, ZNF239, IL11, CLDN4, TDRKH, RIPK1, SPIC, VAV1, BIRC3, JAG1, EEIG1, ANXA3, MMP12, CHGB, ST6GALNAC4, TMC1, ALDH1A3, IRX3, PPP1R13L, LRRN1, ITGB4, ARHGAP4, PLCB3, IL4R, FOXO1, MAPRE2, TCL1A, SOWAHC, RNF39, MT1A, ABCA12, RHOH, LCE5A, PLEK2, KRT6C, CD5, PNRC2, PLA2G2D, CLTCL1, HLA-DQB1, GOLGA4, INSM1, ABRAXAS1, SLC10A6, AHNAK, DMRT2, S100A8, MMP14, DENND2D, FABP5, SIT1, SOD2, ISG15, RPS25, TXK, PMEPA1, TCF7, SLC14A2, KLF12, WFDC3, ADGRG5, S100A9, ATP1A2, GPRASP1, HLA-DOB, FCHSD2, SERPINB5, ENO1, PLEKHF2, PEX11G, CD28, SPHK2, HCLS1, LCN2, TTLL12, GLT1D1, MYO10, CNFN, PLEKHA6, OXSM, MARCKSL1, HMGB2, P2RX5, MATN3, PPM1K, YAP1, CRCT1, CLEC11A, PLAC8, ZNF681, FCMR, UPP1, IPCEF1, RCHY1, MTTP, SUN2, MOB1B, MAP3K8, IL33, SHB, NXPH1, KCNAB3, GCSAM, CX3CR1, HTRA3, ARHGEF38, KRT5, TRAF3IP3, FLI1, APOBEC3H, SYBU, ASGR1, PLPP5, LETM2, STEAP1, GIPC1, CLTB, PTPRN2, OSBPL10, SATB1, COL1A1, FAM114A1, SLC2A6, NMRK1, KCNK1, BPIFA3, CXorf58, GM2A, SLC40A1, LSR, SLC25A46, IFI6, WNT16, CCDC69, KLK5, VDR, PDGFRL, TRPM4, OR52K2, HOXA10, HOXA2, SIPA1L2, OVOL2, TPBG, SCIMP, TBC1D10C, SDC1, ZNF679, TMEM268, PAQR5, PRKCH, MRPL42, NSMCE4A, DCANP1, TUSC1, DHCR24, DOK1, KRTAP19-2, SPDYA, PLEKHA7, INPP5D, SULF2, HOMER1, PNPLA1, GIMAP4, RIGI, SLC6A8, HBG2, ADAM15, ENPP2, CD247, CLIC3, SESN3, MMP11, DSC2, IL12A, DMKN, F12, CD72, RBBP4, ZNF791, DCK, CD53, CFAP57, KRT6B, ZNF429, OR6K6, INHBA, FAM184A, NFATC3, NFKB2, KMO, PRR15L, DNAH7, DSG1, TUBB2A, SLC24A3, RIPOR2, APOL6, CBR1, ZNF552, HTRA1, SPP1, CPNE6, KRT6A, JPT1, TP53I3, CD74, FKBP9, ITGAL, PKP1, PFKFB4, HSPB1, PYGM, SACK1F, SACK1E, CCDC88B, IFI27, CALML5, IL17C, COL10A1, IFIT3, PLEKHB1, FCRLA, RASEF, VKORC1L1, EEIG2, CEBPD, HTR3A, COL8A1, TMEM95, PDE2A, PDZK1IP1, PIP4P2, FERMT1, THAP11, RNASE6, GPR137, CD52, CARD8, RHOF, IFIT1, SLC10A3, HLCS, TOP2B, ADH7, TMTC1, CD3D, EVL, STAT5B, VCAM1, DEFB103B, SLC16A1, INPP4B, ARNT, PDPN, LCE4A, BCAR1, DGKA, HHEX, GSDME, IRAG2, FGF5, PHTF2, MT1X, NWD1, RAC2, RPS10, SIPA1, SELL, MAD2L1BP, DSTN, ANKRD9, CSTB, COMTD1, EPHA3, GALT, TRIB2, TRIM9, TAAR8, MBNL1, AK4, BCAS4, TFPI2, PXK, SERPINB3, TFB1M, MEOX1, EFS, ICAM3, HELLS, HSPA1B, PRRG4, KRT16, NEIL1, KRT7, MARVELD1, ZACN, DOCK10, COL6A1, YWHAG, SNURF, HLA-DMB, MNS1, SLC28A3, GNAI3, JUP, EMP2, FJX1, LYZL6, PPIL3, CNTRL, PNOC, EXOG, PLA2G2E, CEACAM21, BANK1, CDC42BPA, SPRYD4, DNAJB13, KLRC2, ATP8A1, SOX7, HBA2, MSH4, BEX3, GPX5, BAG3, CD40, CRLF3, CD22, LCK, RBP4, EID3, SCG5, TSPAN32, GGA2, CD200, PDXK, EPS8L2, GJA1, IL36G, CAPG, GOLM1, TRAF1, CD2, ANGPTL6, GPR87, WASF1, MNAT1, COL7A1, RNF148, CKB, TMEM45B, ZNF641, C7orf33, SEMA3E, ATP6V1D, SOX9, PTPRC, GAS2, VPREB3, CWH43, SYT4, OR5AP2, SCNN1B, SAC3D1, CNKSR3, CXCL12, NPR2, FSHB, TBC1D4, VSNL1, ASAP2, CD59, PKIA, GPSM3, SGCE, REL, HBEGF, CHEK1, CDA, KRT39, GRK6, OR1L8, COL3A1, CDKL3, FAM153A, IGFBP2, IFITM3, RASGRP2, ACHE, CDAN1, METTL21C, SPATS2L, ASB17, RAPGEFL1, VANGL1, YES1, ECD, ACADSB, EIF4EBP1, ATL1, RASSF2, DLX5, PTPN12, ERCC6, ZNF676, PSD2, CRKL, SDCBP2, PTPN6, SLC31A2, MFAP3L, NAPSA, ZNF14, CNOT12, PTGDS, CXCL17, KAT6A, ASB14, FRMD8, ABCC12, SCO2, FAM20A, CYFIP2, CEP350, LEF1, FGD3, CD79B, MAFF, MICALL1, C2orf42, HNRNPD, GCGR, ATP1B3, HTR2C, CLU, LCE3D, SCEL, MB, CD37, SEL1L3, PITPNC1, PAG1, GTF2IRD2B, ZNF671, GSDMC, GTPBP1, TBC1D2, NACC2, ZNF347, SPN, SLC1A2, ZNF573, SERPINB7, SMIM14, INTS2, LY6G5B, SPINK5, IL20RB, OR4X1, EMCN, MS4A1, TSKU, TOGARAM1, LIMD2, PIP5K1B, NOD1, CAVIN1, P2RY2, TLR2, SDR16C5, CD1D, POGLUT1, TNFAIP6, CHMP7, GPR15LG, CALU, POMT2, TXNDC17, SNX7, RNF125, CIC, EVI2A, WDR5B, SENP7, MMP15, NAT2, TRMT1L, ZNF185, LTBR, GNAI1, ESRP2, STRA8, EAF2, LGALS3, BTK, EIF4E2, GPA33, RHBDF1, SNRPA, CAST, GJB5, PLOD2, SLC6A5, GLS2, SH3KBP1, SERPINB2, CDH3, LRRC45, PTPN13, NPAS3, AADAC, CD40LG, HOXC13, OR1L6, BNIPL, PLXDC2, FFAR3, ACD, TREM2, CREBRF, SH2D1A, PIM2, OFD1, SLC30A8, AP1S2, GPHRB, EIF1B, ADM, LAMB1, TFAP2A, ZNF217, TAS2R42, DTX1, EDEM1, CRTC3, DACH1, FAM13B, PNLIPRP3, IKZF1, PYGB, MMP1, ARHGEF1, LBH, STEAP3, FAM20C, RFTN1, SLC22A1, CD180, TMEM45A, STEAP1B, EZH1, RTKN, NFKBID, ANKRD44, IL16, ITM2A, PTPRF, MRNIP, BAIAP2L1, ANKRD35, ELL2, CD3G, QRSL1, CFAP300, PLEKHN1, CAV1, STAP1, ARHGAP1, ADORA2A, IL7, SULF1, SH2B2, DAPP1, DUSP14, ZBTB1, S100A7, OASL, NAF1, AKAP17A, MYOF, TNFRSF10A, TMEM243, SLC2A1, KLHDC1, ORM1, AREG, LRRN3, ZNF83, HVCN1, IDO2, MXRA5, SUSD3, KCTD15, RAB25, PRPS2, CNTN2, FAM174A, FOXD1, KLHL13, ELL3, ERBIN, ARHGAP17, KCNJ15, OR1Q1, TRIP6, LRRC15, EPO, SERINC2, SAA2, SLC44A3, SF3B1, STAG3, GHRL, ATF7IP2, VN1R4, HLA-DRA, REPIN1, GPR18, ZNRF4, GPT, GRHL3, KREMEN2, RELT, DUOX2, SLCO5A1, NHLH2, TIMD4, CLEC14A, ADAM28, CRYGC, CFL2, H2AC14, PPIC, CCND3, PDE7A, FAM107B, HNRNPDL, RPL15, MT1B, FBL, FNDC9, MAL, RIPK4, COMT, C1orf162, CCL21, MFAP5, SPIB, SLPI, LALBA, MGAT3, MC1R, PNISR, PPP1R14C, SLC39A2, PLS1, BNC1, FUT2, BTG3, CCL14, GLI4, FCER2, PIAS4, TMEM40, PTHLH, CCDC8, PLD4, PDGFA, THAP1, SLC16A3, EBI3, HNRNPH1, FSTL5, CDKN2C, CNDP1, CFAP251, SEC23A, SEMA4D, PIK3C2B, RSAD1, LRRC31, CCNI, ACE, TMEM42, ARHGDIB, FUT3, CR2, CARD10, ACR, TNFAIP8, CD9, PHLDA1, NPPA, FUT7, TMPRSS11E, PHYHIP, POLK, MYB, HIC2, IL36RN, COL5A2, DOCK8, TMEM204, S1PR1, ATP2A3, STAMBPL1, NDRG1, ST7, PLS3, KLK10, AKR1B10, APOL2, CTTN, BRIP1, P4HA2, GPHB5, KLK7, SARAF, DMRT3, VCAN, CXCL8, DCBLD1, COA7, PSTPIP1, JAM2, METRNL, PTPN18, ULBP2, SELENBP1, ST14, TLCD3A, DUOX1
Column: 11658_2018_120_MOESM1_ESM.xlsx-Sheet1-Table_1_DEGs_of_GSE70604_Associated_Study
Caption: screened the GEO (gene expression omnibus) database for GSE70604 (https://www.ncbi.nlm.nih.gov/geo/query/acc.cgi?acc=GSE70604) [25] and GSE2280 (https://www.ncbi.nlm.nih.gov/geo/query/acc.cgi?acc=GSE2280) [**1**]  Table S1. DEGs of GSE70604 Associated Study. (XLSX 106 kb)

Paper: PMC6237046 (part 2 of 2)
